Paper: PMC10776757
Gene lists read by software from the paper's tables and supplementary files (Rummagene). Names were converted to human gene symbols, whatever the organism studied; row order is not kept.

Column: 18_2023_5076_MOESM9_ESM.docx-0-Gene
Caption: Supplementary file9 (DOCX 27 KB)
Genes (15): IGF2BP3 CES1 ITGA10 CEBPA MYLK YTHDC1 IGF2BP2 YTHDF1 YTHDF3 IGF2BP1 GAPDH YTHDC2 YTHDF2 CDKL5 SAA1

Column: 18_2023_5076_MOESM9_ESM.docx-2-Target
Caption: Supplementary file9 (DOCX 27 KB)
Genes (17): SAA1 METTL3 IGF2BP3 AKT1 CDKL5 YTHDC2 IGF2BP2 MYLK YTHDF1 CES1 YTHDC1 YTHDF2 IGF2BP1 ITGA10 YTHDF3 FTO MAPK8
